Paper: PMC11898822
Gene lists read by software from the paper's tables and supplementary files (Rummagene). Names were converted to human gene symbols, whatever the organism studied; row order is not kept.

Column: cells-14-00382.nxml-Table_4-Genetic_Alterations
Genes (9): ARID1A, CTNNB1, ERBB2, FBXW7, KRAS, PIK3CA, PPP2R1A, PTEN, TP53
